Source: Rummagene, which extracts columns of genes from supplementary tables. Genes are given as human symbols even where the study used another organism, and not in the table's order.

Genes (34): ALDH2, BCL2, ABCA1, AGT, BAX, CASP8, ALDH1A1, ALB, BCHE, CCL2, CCKBR, ACHE, AKT1, CAT, CALR, AR, ADRA1A, CCR3, AVP, CCK, APOE, APOA1, ABCB1, ADRB2, ANXA1, CCND1, B2M, JUN, AKR1B1, ADIPOQ, APOB, APP, CASP9, CASP3
Column: ECAM2022-4961407.nxml--Name
Caption: of colon cancer and constructed a PPI network using Cytoscape 3.8.0 software (Figure 1, **Table 1**)  The main action targets of Banxia Xiexin Dection (BXD) against colon cancerPLA2G2APLAUPON1PPARAPPARGPRKCAPSMD10PSMD9PSME3PTENPTGS1PTGS2PTPN1RELARPS27 ARXRASAA1SCDSERPINE1SLC6A4SLC7A5SOD2SP1SRCSULT1A1TAC1TGFB1THTLR4TNFTNFRSF10 BTP53TYRVEGFA

Genes (34): F2, CYP7A1, CCR5, HLA-A, CXCR4, CYP2D6, CDK1, GCG, EDNRB, EGFR, CTNNB1, ESR1, CYSLTR1, CYP2E1, CXCL8, HIF1A, FOS, CYP1A1, HCRTR1, CYCS, COL1A1, F2R, CNR1, EDN1, CHRM3, FASN, CYP2C9, CREB1, GAST, EDNRA, CYP3A4, DLD, GSK3B, CYP1A2
Column: ECAM2022-4961407.nxml--Name_1

Genes (34): IL10, MTOR, NOS3, IL1B, MPO, MMP1, PLA2G1B, MMP2, HMOX1, NR3C1, ICAM1, NFE2L2, MAPK8, NQO1, LPAR2, MTRR, PIK3CA, NOS2, HTR2A, IL6, PARP1, MMP9, IRS1, NR1I2, NFKBIA, NTSR1, MAPK3, HLA-C, MAPK14, INS, MAPK1, ODC1, HLA-G, HLA-B
Column: ECAM2022-4961407.nxml--Name_2

Genes (32): TNF, TLR4, PTGS1, PON1, PSME3, SCD, PTGS2, RELA, TGFB1, VEGFA, PPARA, TAC1, PTPN1, SULT1A1, SOD2, SP1, TP53, TH, SRC, SERPINE1, TYR, PLA2G2A, PPARG, SLC7A5, SAA1, PLAU, PRKCA, PSMD10, RXRA, PSMD9, SLC6A4, PTEN
Column: ECAM2022-4961407.nxml--Name_3

Paper: PMC9270134
